Paper: PMC5840783
Gene lists read by software from the paper's tables and supplementary files (Rummagene). Names were converted to human gene symbols, whatever the organism studied; row order is not kept.

Column: 12864_2018_Article_4569.nxml--Unnamed_0
Caption: protein spatial structure (the hydrophobic region of Complex I) provided probabilities close to the 0.0**5**  Results of SCA co-evolutionary analyses for each selective site. The t and corresponding P-values are given for the SCA scores (s), distances between sites (d), and the ratios of these measures (s/d)GeneND2ND3ND4ND5ND6
Genes (5): MT-ND2, MT-ND3, MT-ND4, MT-ND5, MT-ND6
